Source: Rummagene, which extracts columns of genes from supplementary tables. Genes are given as human symbols even where the study used another organism, and not in the table's order.

Genes (14): APOB AXIN1 CTNNB1 DICER1 G6PC1 GNAS HFE HNF1A IL6ST KMT2C MAML2 PTCH1 SERPINA1 ZNF521
Column: Supplementary_material-Suppl.1-s1.docx-1-Impacted_Gene

Paper: PMC12360745
